Paper: PMC3852494
Source: Rummagene, which extracts columns of genes from supplementary tables. Genes are given as human symbols even where the study used another organism, and not in the table's order.

Column: 1755-8794-6-40-S4.xls-Tumor_1-Unnamed_2
Caption: The Oncoscan 2.0 platform also includes probes that test for 5**4**  Additional file 4: Table S1Is an Excel file containing the results from the Ion Ampliseq Cancer Panel variant analysis performed on DNA from cores of Tumors 1, 2 and 3. Only one transcript was listed where the amino acid change was equivalent across isoforms  Click here for file
Genes (9): BRAF ATM RET APC PIK3CA TP53 FGFR3 NRAS FGFR2

Column: 1755-8794-6-40-S4.xls-Tumor_2-Unnamed_2
Genes (7): ATM NRAS APC FGFR2 CDKN2A FGFR3 PIK3CA

Column: 1755-8794-6-40-S4.xls-Tumor_3-Unnamed_2
Genes (9): FGFR3 KDR APC BRAF FGFR2 CDKN2A PIK3CA ATM RET
